Paper: PMC4643877
Gene lists read by software from the paper's tables and supplementary files (Rummagene). Names were converted to human gene symbols, whatever the organism studied; row order is not kept.

Column: pone.0142773.s003.docx-0-Anti-sense_primer_sequence_1; pone.0142773.s003.docx-0-gdhA
Caption: method was used to measure pneumococcal mRNA transcription of selected genes using 18-20bp primers (**S1 Table**)  Nucleotide sequences for primers used for RT-qPCR of selected Streptococcus pneumoniae D39 and human Met-5A genes.(DOCX)  Click here for additional data file
Genes (21): ACTB, ARF4, ATF4, BST2, CCN2, CNOT6, DBI, DNAJB6, EEF1A1, EIF4G2, GAPDH, GPX4, HNRNPC, NUCLEOLIN, OAZ1, OPTN, RPL6, SET, SNRPB, SRSF4, TK1
